Paper: PMC7829814
Source: Rummagene, which extracts columns of genes from supplementary tables. Genes are given as human symbols even where the study used another organism, and not in the table's order.

Column: pharmaceuticals-14-00066.nxml--Formulation
Caption: statistical design software yielded 11 experimental runs (systems) including 2 replications as presented in **Table 2**  Experimental design and measured responses for the optimization of RV-ISM systemsF1F2F3F4F5F6F7*F815.5 ± 1.113.3 ± 1.0F9
Genes (6): ATP5PF, F9, F2, F5, F7, F3
